Gene lists read by software from the paper's tables and supplementary files (Rummagene). Names were converted to human gene symbols, whatever the organism studied; row order is not kept.

Genes (5): IL13 IL4 IL9 IL11 IL10
Column: v1.xml-Table_1-Interleukin

Paper: PMC3290808
